Paper: PMC9353224
Source: Rummagene, which extracts columns of genes from supplementary tables. Genes are given as human symbols even where the study used another organism, and not in the table's order.

Column: ol-24-03-13427.nxml--Genes
Caption: was trained using the AIC-based stepwise method to generate IPS, which contained 18 IGPs (**Table II**)  Coefficients of genes included in the inflammatory prognostic signatureADCY1ADIPOQADORA2BCCL7CXCL3GPS2HGFIL1RL2IL4IL17CIL22LIPALRRC19LTB4R2RORASOCS3TPSB2WNT5A
Genes (18): WNT5A IL36R IL17C TPSB2 CCL7 CXCL3 GPS2 LTB4R2 RORA HGF IL4 ADORA2B LRRC19 SOCS3 LIPA ADCY1 ADIPOQ IL22

Column: Supplementary_Data3.xlsx-Sheet1-Table_SII_List_of_inflammation-associated_genes
Caption: pathways considered to be IGs were retrieved by filtering terms containing ‘inflammatory’ or ‘inflammation’ (**Table SII**)  Supporting Data
Genes (624): CXCL10 ELANE GPX4 CHID1 CNR1 ASH1L OLR1 DUSP10 TRPV1 LTB4R2 PYCARD TLR8 B4GALT1 ADIPOQ PNMA1 CAMK4 IER3 CD40LG PRKCQ GGT1 IL18 GPR33 CMKLR1 RARRES2 F2RL1 SERPINE1 CRP ABHD12 C5AR1 TNIP1 MGLL WNT5A PIK3CD EPHB6 NLRP12 WDR83 DROSHA TNFSF4 GPX2 ADCY1 HPS1 FCER1A AGTR2 IL18R1 EPHX2 DUOXA1 REL STARD7 CUEDC2 TTBK1 TSLP VAMP7 HP SEH1L NDFIP1 PSMB4 IL17D NFKBID IL2 ACKR1 F3 FCER1G PLA2G2D AXL ATRN ITGB2 AOAH IL33 TARM1 JAM3 PTGS2 NR1D1 ADCY7 CXCL1 TREM2 SLAMF1 DAGLA LILRA5 APPL1 IL10 NFKBIZ CYBB BCL6 C1QTNF12 TCIRG1 ACE SOCS3 SAA2 IL31RA USP18 DDT GHRL PBK SERPINB9 CCL19 NLRP10 PTPN2 EXT1 CCL7 FFAR3 RIPK1 FPR3 LDLR HSPD1 S100A7A F12 ISL1 RPS6KA4 TICAM1 GJA1 CD44 GSDMD ITGB6 IGF1 CCL11 PXK NAPEPLD ADORA2B CCL26 LRRC19 ITGB1 CCL5 AFAP1L2 PIK3CG MAPK8 DHX9 IL20RB ALOX5AP SMAD3 CRH PLP1 ALOX5 LY86 MYD88 SNAP23 LIPA TSPAN2 IL17A SAA4 SUCNR1 IL17RC IL22RA2 APOE HMGB2 IDO1 IL27 ATM HAVCR2 CTSC AKNA CXCL2 P2RX7 CCL4 CCR1 IL17B ECM1 GPX1 CD200R1 PARK7 PTGDR SHPK TNFRSF11A UNC13D PLD3 CD6 CCL2 PDCD4 FABP4 LYN LRRK2 CCRL2 TICAM2 ACP5 TYROBP PSEN1 IL18RAP GATA3 IL36R PARP4 TNFSF18 P2RX1 ZP3 LGALS9 CCL1 CCL8 CX3CR1 NR1H3 DDX3X RB1 ETS1 KDM6B MUC19 SYT11 SIGIRR HMOX1 RABGEF1 CD81 TRPV4 PLA2G7 CST7 PDE2A AGER PPARG OTULIN TAC4 CCL17 NR1D2 CCR6 TIRAP MFHAS1 UMOD GRN PGLYRP1 CD300A METRNL IL38 ALDH2 ITGAM APOD SCYL1 CCR7 NDUFS4 EIF2AK1 SLIT2 CIITA C5AR2 TIPE2 F8 PTN CASP4 CYP19A1 DICER1 CSF1 HCK SOD1 IL2RA CCR3 MDK KL LEP NOTCH1 TRIL C3AR1 SCGB1A1 EDNRA BCL6B FFAR2 PRDX2 IL1B HGF MIF HAMP FANCA OSM FFAR4 CD14 MYLK3 GPRC5B IFNG AHSG CHRNA7 BDKRB2 VPS35 NCF1 GPSM3 LTA MAPK14 IL17C IL6 FN1 C2CD4B RPS19 CSF1R PRKCA RTN4 CCL20 SBNO2 NR1H4 FOXF1 C1QTNF3 TNFAIP6 PTGIS AOC3 ESR1 NFE2L1 AK7 NFE2L2 SCYL3 C3 CRLF2 PTGFR PSTPIP1 MAPKAPK2 NLRP3 CD96 TLR3 BST1 RPS6KA5 ACER3 IL5RA DAGLB IL1R2 PRKD1 CCR5 SERPINF1 CEBPA SYK GPER1 KRT1 TNFRSF1A CELA1 HYAL1 FNDC4 SOCS5 GPR4 BDKRB1 CD68 IL1RN CXCL5 IL23R FPR1 CDK19 IRF3 S100A8 RORA STK39 SEMA7A CD180 C2CD4A JUN AHCY PTGER3 ITGAV DAB2IP SLAMF8 ZC3H12A TLR6 NFKBIA CEBPB SPN TAC1 LXN PROC NLRC3 RICTOR CHST2 PTGER1 STAB1 CYP26B1 CHST1 TIMP1 TLR9 KLKB1 HDAC9 MAS1 EGFR SNCA STAT5B HNRNPA0 CLEC10A ITIH4 IFNGR2 SELE AKT1 ADAM17 CCL22 TPSB2 ABCD1 CYBA IL25 TRADD TNFSF11 NPY5R ELF3 RBPJ IL23A CAMK1D TFF2 NLRP6 IL17RA PTGER4 SIRPA LY96 KIT BCR SGMS1 DNASE1L3 ENPP3 WFDC1 FPR2 CYLD SETD6 CALCA CTSS FOXP3 PRKCZ ODAM CXCL17 CRHBP THBS1 NUPR1 PGLYRP2 NDUFC2 YWHAZ BTK IL17RE CERS6 PRCP IL13 PTGER2 THEMIS2 DNASE1 HDAC5 HYAL3 NAMPT CD28 CXCL3 PER1 LBP TUSC2 SERPINF2 MEFV CCR2 NDST1 PTGIR ACKR2 NLRX1 TBC1D23 TOLLIP CDH5 FGFR1 IL17RB ADORA1 CASP1 IL22 CFH C1QA CASP12 GBP5 FCGR2B CXCL9 HMGB1 SELP TLR4 PPARA IL4 IL34 NT5E SLC7A2 CHST4 SPATA2 CD276 MCPH1 HYAL2 RELA LPL PIK3AP1 SDC1 CNR2 LRFN5 HDAC7 REG3A APPL2 CD163 SAA1 ANO6 NOTCH2 LRP1 GHSR XCL1 PTGS1 VNN1 CTNNBIP1 TLR2 ALOX15 TRIM55 CAMP IL1RAP PMP22 GPS2 TLR5 LOXL3 RELB S100A9 PPBP PLA2G3 CALCRL RHBDD3 KPNA6 MMP8 MECOM SLC11A1 STAT3 ORM2 MEP1B REG3G CD40 SMPDL3B ADCY8 NOD2 FANCD2 F2R IL17F VAMP8 CLOCK TNF PTAFR AP3B1 CXCR6 MAP2K3 GAL SPHK1 CR2 ABCD2 ADRA2A CD200 CCL25 PJA2 RASGRP1 KNG1 CD5L CLCF1 CCL24 MVK CD47 AIMP1 CCL3 TYRO3 IL12B DPEP1 MMP25 AIF1 LIAS PDE5A CCR4 NFKB1 ULK4 AGT NLRC4 ADAM8 BAP1 POLB SHARPIN ABCC1 GSTP1 CNTF NRROS TBXA2R ADRB2 ABR KRT16 EPHA2 CXCR2 TGM2 TLR7 ICAM1 ADA IL1A CXCR3 ANXA1 TNFRSF4 TNIP2 ANKRD42 JAK2 ADORA2A PPARD S1PR3 DUOXA2 PLAA SCN9A APOA1 IL33R IFNGR1 SMO HK1 IRAK2 LAT GPR17 CSPG4 APP PLA2G5 HRH4 STAT5A SELENOS STAP1 SNX4 HIF1A ITGA2 MS4A2 NPPA EDNRB ADCYAP1 IL16 CLU KARS1 TREM1 ORM1 AREL1 FEM1A FUT7 CASP6 PF4 CX3CL1 PSMA1 CXCL13 PLA2G10 AIM2 TNFAIP3 PLA2G4A TLR1 UACA CYSLTR1 TNFRSF1B PLD4 TGFB1 NOS2 ACOD1 PLGRKT ADAMTS12 CSRP3 GGT5 F2 ZFP36 IL1R1
